Gene lists read by software from the paper's tables and supplementary files (Rummagene). Names were converted to human gene symbols, whatever the organism studied; row order is not kept.

Genes (1020): ABCA3, ABCB8, ABHD2, ABLIM1, ABR, ACAD9, ACBD4, ACOX1, ACSBG1, ACSL1, ACTB, ACTL6B, ACTR3, ADAM19, ADAMTS4, ADARB2, ADD1, ADD2, ADD3, ADGRB3, ADGRL1, ADGRL3, ADIPOR2, ADNP, ADNP2, AFF1, AFF4, AGAP4, AGBL5, AGFG1, AGFG2, AGO4, AHCYL1, AHCYL2, AHI1, AKAP10, AKAP6, AKAP9, AKT3, ALCAM, ALDH1L1, ALDH2, ALG13, ALMS1, ALOX12, AMBRA1, AMZ2, ANAPC4, ANAPC7, ANK2, ANK3, ANKDD1A, ANKH, ANKRD13C, ANKRD28, ANKRD36, ANKRD36B, ANKRD36C, ANKS1B, ANXA9, AP1M1, AP1S2, AP3D1, APC, APOL6, APPBP2, AQP4, ARG2, ARHGAP35, ARHGEF4, ARID4B, ARIH1, ARIH2, ARL10, ARL15, ARL4C, ARRB1, ASAP1, ASB3, ASH2L, ASIC2, ASXL1, ATF2, ATG13, ATG7, ATL1, ATOSA, ATP1B3, ATP2A2, ATP2B1, ATP5F1A, ATP8B2, ATP9A, ATP9B, ATPSCKMT, ATRNL1, ATXN1, ATXN2, AUH, B4GALT5, BAALC, BAIAP2L2, BASP1, BBS2, BCAS1, BCAS3, BCAS4, BDH1, BDP1, BICD1, BIRC6, BLOC1S2, BMPR2, BRD10, BRD4, BRWD1, BTBD8, BTBD9, BTD, BTF3L4, C10orf90, C15orf40, C18orf32, C1orf159, C22orf23, C3orf38, C4orf50, CACNA1A, CACNB2, CADM1, CADM2, CADPS, CAMK1D, CAMKK2, CAMSAP2, CAMTA1, CAPZA1, CBY1, CCAR1, CCDC171, CCDC28A, CCDC57, CCDC88A, CCNT1, CCPG1, CCSER1, CD22, CD47, CDC27, CDC42BPA, CDC42BPB, CDC42SE2, CDH10, CDH12, CDH19, CDH20, CDH9, CDK13, CDK19, CDK6, CDKL1, CDKL2, CDKL3, CELF1, CELF2, CENPA, CEP350, CEP78, CEP83, CEP97, CERS4, CFAP36, CFDP1, CHKA, CHRM3, CHSY3, CIMIP5, CLASP1, CLASRP, CLDN12, CLEC16A, CLHC1, CLSTN2, CLSTN3, CLU, CNKSR2, CNN3, CNR1, CNTN3, CNTN5, CNTNAP2, COP1, COQ4, CPEB3, CPM, CPT1A, CREBL2, CROCC, CRPPA, CRTC3, CRY2, CSDE1, CSMD1, CSNK1A1, CSRNP3, CTDSPL2, CTNNA2, CTNNAL1, CTNND2, CTSB, CYB5D2, CYRIB, DAAM1, DAGLB, DCLK2, DCUN1D1, DDAH1, DDHD2, DDX46, DDX52, DDX56, DDX6, DENND4A, DGKG, DGKI, DGLUCY, DHRS4L2, DHX30, DIDO1, DIP2B, DISP2, DLC1, DLG1, DLG2, DLGAP1, DLGAP2, DMAC2L, DMD, DNAAF9, DNAJB14, DNAJC5, DNAJC7, DNM1, DNPEP, DOCK4, DOCK9, DONSON, DPP10, DPP6, DPYD, DPYSL2, DSCAM, DST, ECHDC2, EDIL3, EFCAB11, EIF3A, EIF4G3, ELF2, ELMOD3, ELOVL7, ELP2, EMC2, EML6, ENOX1, ENSA, ENTREP1, EP300, EPB41L3, EPC1, EPHA6, EPS15, EPS15L1, ERBB4, ERC2, ERGIC2, ESYT2, EVI5, EXT1, EYA3, FAM13C, FAM171A1, FAM219A, FAM228B, FBXL17, FBXL2, FBXL5, FBXL7, FBXO11, FBXO2, FBXO27, FER, FGD4, FGF14, FIGN, FKBP5, FLRT2, FMN1, FMN2, FMNL2, FNBP1L, FOXO1, FRMD4A, FRMD4B, FRMD5, FRMPD4, FRRS1L, FSIP1, GABPB1, GABRB3, GABRG1, GALNT11, GANAB, GAREM1, GATD1, GDAP1, GFM2, GFOD1, GINM1, GIPC2, GJC1, GLCCI1, GLS, GLUD1, GLUL, GNA11, GNA13, GNAO1, GNAQ, GNB1, GNB5, GOLGA4, GOLM2, GPATCH2, GPC5, GPHN, GPLD1, GPM6A, GPM6B, GRB2, GRID1, GRID2, GRIN2A, GRIN2B, GRIP1, GRK3, GRM1, GSDMB, GSK3B, GSPT1, GSTO2, H2AZ2, H6PD, HABP4, HACL1, HERC1, HERC2, HERC4, HERPUD1, HGSNAT, HIF3A, HINT1, HIPK2, HIPK3, HIVEP3, HLA-B, HLA-DQA1, HLA-DRB5, HLTF, HMGB1, HNRNPC, HSPA12A, HUWE1, IBA57, IBTK, IGF1R, IL17RA, IL1RAPL1, ING5, IQCJ-SCHIP1, IQGAP1, IQSEC3, IRAG1, ITFG1, ITM2A, ITPKB, JAK1, JARID2, JAZF1, JMJD1C, KALRN, KANK1, KANK2, KANSL1, KAT2B, KATNIP, KAZN, KCNB2, KCNC2, KCND2, KCND3, KCNIP4, KCNJ6, KCNMA1, KCNMB4, KCNQ2, KCNQ5, KCTD16, KDM5B, KDM6A, KHDRBS2, KHDRBS3, KIAA0232, KIAA1217, KIF1B, KIF3A, KLHDC1, KLHDC2, KLHL23, KLHL27, KLHL3, KMT2E, L3MBTL2, LAMP2, LAMTOR3, LARGE1, LARS1, LATS1, LCA5, LCOR, LDB2, LHFPL6, LHX2, LIFR, LIMCH1, LIMD1, LINC02210-CRHR1, LINGO2, LLPH, LONP1, LONP2, LONRF1, LRCH2, LRCH3, LRFN5, LRP1B, LRP2BP, LRP4, LRRC2, LRRC37B, LRRC4C, LRRFIP2, LRRN2, LRRTM4, LSAMP, LSM14A, LUC7L, LUC7L3, LYST, LZTS2, MACF1, MACO1, MAGI1, MAGI2, MALSU1, MAML2, MAP3K2, MAP3K5, MAP4K5, MAP7, MAPK10, MAPK1IP1L, MAPT, MARK3, MAU2, MBNL1, MBNL2, MDGA2, MECP2, MED12L, MED13, MED13L, MEF2A, MEF2C, MEF2D, MFSD11, MICU2, MINDY2, MINDY3, MINK1, MKRN1, MLH3, MLLT10, MMP16, MON2, MPHOSPH9, MPV17, MROH1, MRPL20, MRPL42, MRPL57, MRTFA, MTMR12, MTMR3, MTMR7, MTUS1, MYO5A, MYSM1, N4BP2L2, NAA25, NALF1, NAV3, NBEA, NCAM2, NCKAP1, NCOA1, NCOA2, NCOA7, NDRG1, NDST1, NDUFA10, NDUFS1, NEBL, NEGR1, NEIL1, NELFA, NELL2, NEMF, NEO1, NETO1, NF2, NFASC, NFAT5, NFATC2IP, NFIA, NIN, NIPBL, NKAIN2, NKAP, NKTR, NLGN1, NLK, NMNAT2, NOP58, NOS1AP, NOVA1, NPAS3, NPEPPS, NPIPB3, NPIPB4, NRF1, NRG3, NRXN1, NRXN3, NSD3, NSRP1, NT5C2, NT5DC3, NTRK2, NUCKS1, NUMB, NUP210, NUP43, OPCML, ORMDL1, OTUD4, OXR1, PAFAH1B1, PAFAH1B2, PAIP2, PAN3, PAPOLA, PBX1, PCDH7, PCDH9, PCF11, PCGF5, PCMT1, PCMTD1, PDC, PDE1A, PDE4D, PDE5A, PDE8A, PDP2, PDXDC1, PDZD2, PELI1, PFKP, PGK1, PHACTR1, PHF21A, PHF7, PHIP, PHLDA3, PHYHD1, PI4KA, PIAS1, PICALM, PIK3CB, PIP4K2A, PIP4K2B, PITPNC1, PITPNM2, PITPNM3, PKHD1L1, PKNOX1, PKP4, PLBD2, PLCB1, PLCL1, PLEC, PLEKHA5, PLXDC2, PNISR, PNMA8A, PNPLA6, POFUT4, POGZ, POLK, POLR2F, POU2F1, PPA2, PPHLN1, PPIL2, PPM1E, PPP1R12B, PPP1R16B, PPP2R2B, PPP2R2C, PPP2R3B, PPP2R5C, PPP3CA, PPP3CB, PPP3CC, PPP4R2, PPP4R3A, PPP4R3B, PPP6R2, PPP6R3, PRELP, PRICKLE2, PRKCA, PRKDC, PRKN, PRKRA, PRKRIP1, PRKX, PRPF3, PRR14L, PRSS23, PSMG4, PTCH2, PTK2, PTK2B, PTP4A2, PTPRD, PTPRG, PTPRK, PTPRN2, PUM3, PURG, PWWP2A, PXK, PYGB, QKI, QRICH2, QSER1, QTRT1, R3HDM1, R3HDM2, RAB10, RAB1A, RAB40B, RAB6A, RABGAP1, RABGAP1L, RALGAPA1, RALYL, RANBP2, RAP1B, RAP1GDS1, RAPGEF2, RAPGEF4, RAPGEF5, RASA2, RASAL2, RB1CC1, RBFOX1, RBFOX2, RBL2, RBM26, RBM4, RBM6, RBPJ, RBSN, RBX1, RCOR3, RERE, RESF1, REV1, RFX7, RFXAP, RGCC, RGPD8, RGS6, RGS7, RHBDL2, RHOT1, RIMS2, RLF, RNF130, RNF138, RNF145, RNF149, RNF152, RNF220, ROBO2, RORA, RPAP2, RPL30, RPL37A, RPRD2, RPS6KA2, RPS6KC1, RPSA, RTN3, RUFY1, RUFY2, RUFY3, RUNX1T1, RYR2, SAMD4A, SARS1, SBF2, SCAF8, SCAPER, SCD5, SCIMP, SCN1A, SCO1, SCRG1, SDCCAG8, SEC14L5, SELENOO, SEMA4B, SENP6, SEPTIN2, SEPTIN7, SERINC5, SERPINI1, SESTD1, SETD2, SFMBT2, SFSWAP, SFXN5, SGK1, SH2B1, SH3D19, SH3GL3, SH3PXD2B, SHE, SHISA7, SHISA9, SHOC1, SIK2, SIK3, SIPA1L1, SLC11A2, SLC14A1, SLC18B1, SLC1A2, SLC20A2, SLC24A1, SLC24A2, SLC25A16, SLC25A23, SLC26A2, SLC27A1, SLC35E3, SLC35F3, SLC35F5, SLC39A11, SLC4A10, SLC4A8, SLC60A2, SLC7A2, SLC8A1, SLC9A6, SLCO2B1, SLCO3A1, SLF2, SMCHD1, SMYD3, SNED1, SNRNP48, SNRPN, SNTG1, SNX19, SNX21, SNX30, SOBP, SORBS1, SPG11, SPIN1, SPOCK1, SPPL2A, SPPL3, SPTAN1, SPTBN1, SREBF2, SRGAP3, SRPK2, SRPRA, SRRM4, SSBP2, ST13, ST18, ST3GAL2, ST6GAL2, ST6GALNAC5, STAG1, STAG3, STAT3, STOX1, STOX2, STRN3, STXBP3, STXBP5, STXBP5L, SUGT1, SUN1, SV2B, SYAP1, SYN2, SYNE1, SYT1, SYT11, TAB2, TACC1, TAF1, TAF11, TAF13, TAF1D, TAF8, TAFA2, TAMM41, TANC1, TAOK1, TAPT1, TATDN1, TAX1BP1, TBC1D12, TBC1D23, TBC1D5, TBL1XR1, TCF12, TCFL5, TEP1, TF, TFDP2, THBS3, THRB, TIMM50, TJP1, TM9SF2, TMCC1, TMEM117, TMEM131, TMEM132B, TMEM245, TMEM65, TNRC6A, TNRC6B, TNRC6C, TOM1L2, TOMM70, TOP1, TOP6BL, TOR1AIP1, TPCN1, TPM2, TPST1, TPTEP2-CSNK1E, TRAF3IP2, TRAP1, TRAPPC5, TRIM13, TRIM56, TRIM9, TRNAU1AP, TSC22D1, TSGA10, TSLIG1, TTBK2, TTC17, TTC39C, TTC7B, TULP4, TVP23A, UBA2, UBAP1, UBAP2, UBE2B, UBE2D2, UBE2D3, UBE2E1, UBE2E2, UBE2H, UBE2K, UBE3A, UBE3C, UBE4B, UBN2, UBR1, UBR2, UBR3, UBR5, UBXN2A, UGCG, UGGT2, UGT8, UNC5D, UNK, UNKL, UPP1, USP14, USP33, USP34, USP37, USP4, USP48, USP54, USP9Y, UTY, VOPP1, VPS29, VPS35L, VPS36, VPS51, VSNL1, VTI1A, WAC, WAPL, WDFY2, WDFY3, WDR20, WDR26, WDR31, WDR4, WDR41, WDR59, WDR7, WDSUB1, WIPF2, WNK1, WWOX, XIAP, XKR6, XPNPEP3, XPO1, XRN1, XRN2, YWHAE, YY1AP1, ZBED5, ZBTB1, ZBTB20, ZBTB7A, ZCCHC7, ZDHHC21, ZER1, ZFAND5, ZFAND6, ZFHX2, ZFP14, ZFP36L1, ZFR, ZFYVE28, ZHX2, ZKSCAN1, ZMYM2, ZMYM4, ZMYND8, ZNF141, ZNF160, ZNF169, ZNF248, ZNF25, ZNF254, ZNF292, ZNF318, ZNF337, ZNF346, ZNF44, ZNF445, ZNF451, ZNF506, ZNF528, ZNF543, ZNF546, ZNF554, ZNF586, ZNF609, ZNF626, ZNF680, ZNF706, ZNF708, ZNF714, ZNF718, ZNF721, ZNF774, ZNF83, ZNF875, ZNG1E, ZNRF3, ZRANB1, ZRSR2, ZSWIM5, ZZZ3
Column: ALZ-21-e70452-s002.xlsx-Table_S29-Unnamed_6

Genes (1027): AACS, AARS1, AASS, ABCA5, ABCB8, ABCC5, ABI2, ABLIM1, ABLIM2, ABR, ACIN1, ACOT11, ACSF3, ACSL1, ACSL3, ACTN1, ADAM23, ADARB2, ADCY1, ADCY2, ADD1, ADGRB3, ADGRL1, ADGRL3, AFF4, AFMID, AGAP1, AGBL4, AGFG1, AGO3, AGPAT3, AGTPBP1, AHCYL2, AIMP2, AKAP10, AKAP11, AKT2, AKT3, ALCAM, ALDH1L1, ALDH2, ALS2, AMZ2, ANAPC16, ANK2, ANK3, ANKDD1A, ANKH, ANKIB1, ANKMY2, ANKRD13C, ANKRD24, ANKRD26, ANKRD30BL, ANKRD36, ANKRD9, ANKS1B, AP1M1, AP3D1, AP4S1, APC, AQP4, ARB2A, ARFGAP2, ARFGEF3, ARG2, ARHGAP21, ARHGEF12, ARHGEF17, ARHGEF4, ARID1B, ARID4B, ARIH1, ARL10, ARL15, ARL3, ARL5A, ARMC9, ARRDC1, ARSD, ASAP1, ASB16, ASB3, ASPSCR1, ASXL1, ASXL2, ATE1, ATG7, ATP13A4, ATP2B2, ATP6V1A, ATP8A1, ATP9A, ATPSCKMT, ATRNL1, ATXN1, ATXN2, ATXN3, AZIN1, B3GAT3, BASP1, BCAS4, BCKDHB, BCL2L2-PABPN1, BCOR, BDH1, BICD1, BICRAL, BIRC6, BMP2K, BMPR1A, BNIP3L, BPTF, BRAF, BRWD1, BTBD9, BTRC, C10orf90, C19orf12, C3, C3orf49, CABLES1, CACFD1, CACNA1A, CACNA2D1, CACNA2D3, CACNB2, CADM2, CAMK1D, CAMK2G, CAMSAP2, CAMTA1, CARMIL1, CASC3, CASP10, CBY1, CC2D2A, CCDC125, CCDC28A, CCDC88A, CCND3, CCNI, CCPG1, CCSAP, CCSER1, CD81, CD93, CDC27, CDC42BPA, CDC42BPB, CDH19, CDH2, CDH20, CDK13, CDKL2, CDR2, CDS2, CECR2, CELF2, CENATAC, CENPC, CERS4, CERS6, CES4A, CFAP36, CFDP1, CHD6, CHMP6, CHST11, CIAPIN1, CINP, CIT, CLASP1, CLASP2, CLNS1A, CLPB, CLU, CNKSR2, CNN3, CNR1, CNST, CNTN1, CNTNAP2, COL4A5, COL6A3, COMMD1, COPA, COPB2, COPG2, COQ4, CPE, CPEB4, CPLANE1, CPSF6, CPSF7, CREG2, CRLF3, CRTC1, CSMD1, CSNK1D, CTNNA2, CTNND2, CTNS, CUL9, CYB5D2, CYP20A1, DCAF16, DCAKD, DCLK2, DCLRE1C, DDX17, DENND6A, DGKI, DGLUCY, DHX30, DIP2C, DIS3, DLC1, DLG1, DLG2, DLGAP1, DLGAP2, DMAC2L, DNAAF5, DNAAF9, DNAJA1, DNAJB6, DNAJC5, DNAJC6, DNM1, DNM1L, DNMT3A, DOCK3, DOCK4, DOCK7, DOCK9, DOP1A, DPF1, DPM1, DPP10, DPP6, DPYD, DPYSL2, DRC8, DST, DTNA, DUSP16, DYNC1H1, DYNC1I1, DYNC1I2, DYNC2H1, DYNC2LI1, ECHDC2, EDEM1, EDIL3, EEF1D, EFHD1, EHBP1, EIF3K, EIF4G3, ELAVL3, ELF2, ELL, ELMO1, ELN, EMP2, EMSY, ENOSF1, ENSA, ENTREP3, EP400, EPB41L5, EPC1, EPHA6, EPN2, ERBB4, ERC2, ERCC3, ERCC6L2, ETFDH, ETNPPL, EXOG, EXOSC10, EXT1, FADS2, FAM13B, FAM13C, FAM163B, FAM171A1, FAM20C, FAM222B, FBXL5, FBXL7, FBXO32, FBXO42, FCHSD2, FDFT1, FEM1A, FEZ1, FGF13, FGF14, FKBP3, FKBP5, FMN2, FN3K, FNBP1, FOXK2, FOXN3, FOXRED1, FOXRED2, FRMD4A, FRMD4B, FRMD5, FRRS1L, FRYL, FTCDNL1, FZD3, GAB2, GABBR1, GABPB1, GABPB2, GABRB3, GABRD, GALNT17, GALNT18, GARNL3, GFAP, GGA2, GGCX, GIGYF2, GIPC1, GJC1, GLG1, GLS, GLUD1, GLUL, GM2A, GMCL1, GNAI2, GNAO1, GNAQ, GNL3L, GNPTG, GOLGA4, GOLM2, GOSR1, GPATCH8, GPBP1L1, GPHN, GPM6A, GPM6B, GPR155, GRAMD2B, GRIA4, GRIP1, GSG1L2, GSPT1, GTF2H5, GUSB, H2AZ2, HACL1, HDAC4, HDIP1, HECTD2, HECTD4, HERC4, HGSNAT, HIF3A, HIPK2, HLA-DPB1, HLA-DQB1, HLTF, HM13, HNRNPA3, HNRNPC, HP1BP3, HS3ST4, HS6ST3, HSPA12A, HUS1, IBTK, ICA1L, IFT172, IGF1R, IL17RD, IL1RAPL1, IL3RA, ILKAP, ING5, INTS11, IPO5, IQCJ-SCHIP1, IQCK, IRAG1, IRAK1BP1, IRS2, ITFG1, ITPKB, JAK1, JAM3, JMJD1C, JMY, KALRN, KANSL1, KANSL3, KAZN, KBTBD6, KCNAB1, KCNH1, KCNH7, KCNIP4, KCNMA1, KCNQ3, KCNQ5, KCNT1, KHDRBS1, KHDRBS2, KHDRBS3, KIAA0040, KIAA0319, KIAA0753, KIAA1958, KIF13A, KIF1B, KIF1C, KIFAP3, KIRREL3, KLC2, KLC4, KLHDC1, KLHL24, KLHL32, KMT2E, LARGE1, LATS1, LCMT1, LCOR, LHFPL6, LIFR, LIMCH1, LINGO2, LMBRD1, LPP, LRCH3, LRP1B, LRP2BP, LRP4, LRRC37B, LRRC4C, LRRFIP2, LRRTM4, LSAMP, LSM14A, LUC7L, MACF1, MACO1, MAGI1, MAGI2, MALT1, MANBA, MAP2K5, MAP2K7, MAP3K2, MAP3K3, MAP3K5, MAP4K3, MAP4K4, MAP7, MAPK1, MAPK10, MAPK1IP1L, MAPK8, MARK3, MAST4, MAU2, MBNL1, MBNL2, MCCC2, MCPH1, MCTS1, MDGA2, MDM2, MED12L, MED13, MED13L, METTL14, METTL6, MFSD11, MGAT4A, MGAT5B, MIB1, MICAL3, MICU1, MKLN1, MLLT10, MLXIPL, MOK, MON2, MORN1, MPDZ, MPHOSPH6, MPPE1, MPV17, MRAS, MRNIP, MRPS30, MRTFA, MSANTD4, MSI2, MTCH1, MTCL2, MTMR12, MUC20, MYO5A, MYO9A, MYOT, MYT1L, N4BP2L2, NALF1, NAV3, NAXD, NCAM2, NCBP1, NCBP3, NCKAP1, NCOA1, NDFIP1, NDRG1, NDST1, NDUFB1, NDUFS1, NDUFV3, NEBL, NEGR1, NELL2, NEMF, NFASC, NFAT5, NFE2L2, NFIA, NFX1, NIBAN1, NIPSNAP2, NISCH, NKTR, NLGN1, NLK, NMNAT1, NOP58, NOVA1, NOVA2, NPAS3, NPIPB4, NPL, NPLOC4, NPRL3, NRCAM, NRF1, NRG1, NRG3, NRXN1, NRXN3, NSMCE4A, NTM, NUCKS1, NUDCD1, NUMB, NUP210L, NUP88, OCIAD1, OGFOD3, OPCML, OPRM1, ORC3, ORC4, OSBP2, OSBPL1A, OSBPL8, OTUD7A, OXR1, PAAF1, PAFAH1B1, PAK3, PAXIP1, PCDH9, PCMTD1, PCNP, PCYOX1L, PDE4B, PDE4D, PDE8A, PDS5A, PDXDC1, PDXK, PDZD2, PEX26, PEX5L, PGS1, PHACTR1, PHACTR3, PHACTR4, PHAX, PHC3, PHF12, PHF7, PI4KA, PIAS1, PIAS4, PICALM, PIK3C2A, PIP4K2A, PIP5K1A, PITPNC1, PKNOX1, PKP4, PLD3, PLEKHA5, PLEKHB1, PLIN4, PLLP, PNISR, PNPLA7, POFUT2, POGZ, POLE2, POLK, POLR2F, POM121C, POMZP3, POU2F1, POU6F1, PPA2, PPFIA2, PPM1K, PPP1CB, PPP1R12C, PPP1R21, PPP1R9A, PPP2R2B, PPP2R2D, PPP3CA, PPP5C, PPP6R2, PRDM16, PRKCA, PROSER3, PRR14L, PRRC2B, PSD3, PSEN1, PSMD12, PSME4, PTBP2, PTK2, PTPN11, PTPN18, PTPRA, PTPRD, PTPRF, PTPRG, PTPRJ, PTPRN2, PTPRZ1, PUM1, PUM3, PURG, PUS10, PXK, PXMP4, QSER1, QTRT1, R3HDM1, R3HDM2, RAB10, RAB11FIP3, RAB3GAP1, RAB6A, RABGAP1L, RABL2A, RAD9A, RALGAPA1, RALYL, RANBP3L, RANBP9, RAPGEF5, RAPH1, RASA3, RBBP4, RBBP9, RBFOX1, RBFOX2, RBL2, RBM26, RBM28, RBM4, RBM4B, RBM6, RBX1, RCN2, RCOR3, RDH13, RERE, RESF1, RFX3, RGS20, RGS7, RHOA, RILPL1, RILPL2, RIMS2, RIPK1, RNF138, RNF145, RNF149, RNF170, RNF180, RNF213, RNF220, RNFT2, ROBO2, ROCK1, RORA, RPAP2, RPL34, RPL38, RPP14, RPRD1A, RPRD2, RPS29, RPS6KA2, RPS6KA3, RPS6KA5, RPS6KB1, RRP7A, RTN3, RUFY1, RUFY2, RUFY3, RUNX1T1, RYR2, S100PBP, SAP30, SART3, SBF2, SCAF8, SCAMP5, SCIMP, SCN1A, SCN8A, SCO1, SDCCAG8, SEC11C, SEC14L1, SEC14L5, SELENOO, SEMA6A, SENP6, SEPTIN2, SEPTIN7, SERHL2, SERINC5, SESTD1, SETD2, SETD5, SETD6, SFSWAP, SFXN2, SFXN4, SFXN5, SGK2, SH2B1, SH3PXD2A, SHC2, SHISA9, SIK3, SIN3B, SIPA1L1, SKI, SLC15A4, SLC19A3, SLC1A2, SLC1A3, SLC20A2, SLC24A4, SLC25A16, SLC25A18, SLC25A25, SLC29A4, SLC30A10, SLC35B4, SLC35F1, SLC37A1, SLC38A10, SLC39A10, SLC43A2, SLC4A10, SLC5A11, SLC7A8, SLCO1A2, SLIT2, SMAD2, SMARCC1, SMG1, SMYD3, SNAI3, SNRPD1, SNRPN, SNX1, SNX3, SOBP, SOCS5, SORBS1, SORBS2, SORT1, SOS1, SOX5, SPAG9, SPG11, SPIN1, SPOCK3, SPPL2A, SPTAN1, SPTB, SPTBN4, SRC, SRD5A3, SRPK2, SRPRA, SRRM4, SRSF4, SSBP1, SSBP2, SSH2, ST7L, ST8SIA6, STAG3, STAT3, STK32A, STOX1, STRBP, STRN3, STXBP1, STXBP3, STXBP5L, SUN1, SYMPK, SYN2, SYN3, SYNE1, SYNJ1, TACC1, TAF1D, TAFA5, TANC1, TAOK1, TBC1D1, TBL1XR1, TCF4, TDRP, TEX14, TFAP2E, TFCP2, TFDP2, THBS3, THRAP3, TIAM2, TIMM29, TJP1, TLK1, TM7SF3, TMEM120B, TMEM184B, TMEM242, TMEM245, TMEM25, TMEM41B, TMOD3, TMTC2, TNIK, TNPO1, TNRC6A, TNRC6B, TNRC6C, TOB2, TOM1L1, TOM1L2, TOR1B, TPCN1, TPGS2, TRAPPC3, TRIM13, TRIM37, TRIM9, TRIOBP, TRIP12, TRMT61B, TRMT9B, TRPM7, TRPS1, TSC1, TSC22D1, TSLIG1, TSLIG3C, TSPAN3, TSPAN5, TTBK2, TTC19, TTC7B, TTLL11, TTPA, TUBGCP2, UBAP1L, UBE2E2, UBE2K, UBE2R2, UBE3C, UBE4B, UBR2, UBR3, UBR5, UGCG, UGGT1, ULK2, UNC5D, UNC79, UNK, USO1, USP15, USP22, USP33, USP34, USP45, USP48, USP54, USP9Y, UTY, UVSSA, VEZT, VHL, VOPP1, VPS13C, VPS36, VPS37B, VPS45, VPS9D1, VSIG10, VWA2, WAC, WDFY3, WDR12, WDR33, WDR59, WDR73, WDSUB1, WIPF2, WNK2, WWOX, XIAP, XKR6, XPNPEP3, XPO1, XRN2, YAF2, YEATS2, YIPF4, YPEL1, YY1AP1, ZBED5, ZBTB35, ZBTB4, ZCCHC7, ZDHHC11B, ZDHHC17, ZDHHC20, ZDHHC8, ZFP36L2, ZFR, ZHX2, ZMIZ1, ZMYM2, ZMYM4, ZMYND8, ZNF107, ZNF124, ZNF136, ZNF169, ZNF25, ZNF254, ZNF283, ZNF318, ZNF320, ZNF33B, ZNF346, ZNF432, ZNF439, ZNF44, ZNF462, ZNF480, ZNF483, ZNF506, ZNF527, ZNF528, ZNF532, ZNF555, ZNF566, ZNF570, ZNF586, ZNF596, ZNF609, ZNF621, ZNF626, ZNF710, ZNF714, ZNF717, ZNF721, ZNF736, ZNF774, ZNF814, ZNF84, ZNF852, ZNF853, ZNF875, ZNF880, ZNF891, ZNRF3, ZSWIM6, ZZZ3
Column: ALZ-21-e70452-s002.xlsx-Table_S30-Unnamed_6

Genes (1625): AACS, AAK1, ABAT, ABCA3, ABCB9, ABCC10, ABHD18, ABHD3, ABL1, ABLIM1, ABR, ABRAXAS2, ACACA, ACAP2, ACBD3, ACBD4, ACBD6, ACIN1, ACOT11, ACOT2, ACSF3, ACTN1, ACTR1A, ACYP2, ADAM17, ADARB2, ADCY2, ADGRB3, ADGRL1, ADGRL2, ADGRL3, ADK, ADPRHL1, AEBP2, AFDN, AFF3, AFMID, AGAP1, AGBL4, AGBL5, AGO1, AGO2, AGO3, AHCYL2, AIG1, AIMP2, AK3, AKAP12, AKAP19, AKAP6, AKAP9, AKIP1, AKIRIN1, ALDH1L1, ALDH2, ALKBH1, AMZ1, ANAPC7, ANK2, ANK3, ANKDD1A, ANKH, ANKMY2, ANKRD10, ANKRD11, ANKRD13A, ANKRD17, ANKRD24, ANKRD28, ANKRD29, ANKRD30B, ANKRD36, ANKRD36B, ANKRD9, ANKS1A, ANKS1B, ANKS6, AP1M1, AP2A2, AP4S1, AP5S1, APAF1, APBA3, APBB2, APOL2, APP, ARB2A, ARFGAP3, ARFGEF2, ARHGAP23, ARHGAP24, ARHGAP32, ARHGAP44, ARHGAP45, ARHGEF3, ARID1B, ARID2, ARID4B, ARID5B, ARIH1, ARIH2, ARK2N, ARL6, ARL8B, ARMC1, ARMC9, ARMH1, ARMH3, ARPC3, ARRB1, ASAP1, ASB3, ASH1L, ASIC2, ASL, ASPSCR1, ASXL1, ATAD3A, ATAD5, ATAT1, ATCAY, ATF1, ATF2, ATF7IP2, ATG4D, ATG7, ATOSA, ATP11B, ATP13A4, ATP1B3, ATP23, ATP6V1A, ATP8A2, ATP8B1, ATP8B2, ATRX, ATXN2, ATXN2L, ATXN3, AVL9, AZGP1, AZIN1, AZIN2, B3GLCT, B9D1, BAALC, BAG4, BASP1, BAX, BBC3, BBIP1, BBS2, BCAS3, BCKDHB, BCL7A, BCO1, BDH1, BDP1, BEGAIN, BICD1, BICDL1, BICRA, BICRAL, BIRC6, BMAL2, BMERB1, BMPR2, BMS1, BNIP3L, BRAF, BRCA1, BRD10, BRD7, BRI3, BRK1, BRMS1L, BRSK1, BTAF1, BTBD2, BTBD7, BTBD9, BTF3L4, BTRC, C12orf76, C15orf40, C17orf67, C22orf23, C2CD2, C2CD5, CABP1, CACHD1, CACNA1A, CACNA1B, CACNA2D1, CACNA2D3, CACNB2, CACNB4, CACNG2, CACNG3, CACNG5, CACNG8, CADM1, CADM2, CADPS, CAMK1D, CAMK2A, CAMKK2, CAMLG, CAMTA1, CAMTA2, CANX, CAP2, CAPN9, CAPZA1, CARMIL1, CASP8AP2, CASTOR2, CATSPER2, CBR4, CBY1, CC2D2A, CCDC125, CCDC192, CCDC3, CCDC57, CCDC62, CCDC7, CCDC88A, CCND3, CCNI, CCNY, CCSER1, CCT2, CCT4, CCZ1B, CD47, CDC14B, CDC25B, CDC27, CDC42BPA, CDC42BPB, CDH12, CDH18, CDH20, CDIP1, CDK11B, CDK13, CDK8, CDKAL1, CDKL1, CDR2, CELF1, CELF2, CELF4, CEMIP, CEP112, CEP97, CERS4, CFAP418, CGAS, CGREF1, CHD1L, CHD3, CHD9, CHKA, CHRM3, CHRNE, CHST15, CHTOP, CIMIP5, CISD2, CLASP1, CLASP2, CLASRP, CLCN7, CLEC2L, CLHC1, CLIP1, CLIP2, CLNS1A, CLPB, CLPTM1L, CLPX, CLSTN1, CLSTN3, CLU, CMBL, CNDP1, CNNM1, CNST, CNTN4, CNTNAP2, COG5, COL5A3, COMMD1, COMT, COP1, COPA, COX14, COX7B, COXFA4, CPE, CPEB3, CPLANE1, CPNE7, CRB1, CREBBP, CRELD2, CRIM1, CRK, CRLF3, CRTC3, CRYBG1, CRYM, CSAD, CSMD1, CSNK1D, CSNK1G2, CSPG5, CTDSPL, CTNNA2, CTNND2, CTNS, CUL4B, CUX2, CWF19L1, CXADR, CYB5D2, CYRIB, DAAM1, DAGLB, DAP3, DBT, DCAF6, DCAKD, DCC, DCLK1, DCUN1D2, DDHD2, DDIT4L, DDX42, DDX46, DDX50, DDX52, DEAF1, DEMA1, DENND10, DENND1A, DENND3, DENND5A, DESI1, DGCR2, DGKB, DGKG, DGLUCY, DHDDS, DHFR, DHRS4L2, DHRS7B, DHX29, DHX30, DIDO1, DIP2A, DIPK1A, DIS3L2, DLC1, DLG2, DLGAP1, DLGAP2, DMTN, DNAAF10, DNAJB6, DNAJC5G, DNAL1, DNER, DNM1, DNM2, DNMT3A, DNPEP, DOCK3, DOCK4, DOCK7, DOCK9, DOP1B, DPP10, DPP6, DPY30, DPYSL2, DPYSL4, DRC4, DSCAM, DSCAML1, DST, DSTN, DTNA, DTWD2, DUOX1, DUSP12, DYM, DYNC1H1, DYNC1I1, DYNC1I2, DYNC2I1, DYNLL1, DYRK1A, ECD, EEF1A2, EEPD1, EFCAB3, EFNA1, EFNA5, EFR3B, EIF2AK1, EIF2AK2, EIF3E, EIF3J, EIF3K, EIF3L, EIF4EBP2, EIF4G3, ELAPOR1, ELMO1, EMX2, ENOSF1, ENSA, EP400, EPB41, EPB41L3, EPB41L4B, EPHA6, EPRS1, EPS15L1, ERC1, ERC2, ERCC1, ERCC3, ERO1B, ERP44, ESRRG, ETFDH, ETV6, EVL, EXD3, EXOC2, EXOC3, EXOC6B, EXOSC10, EXOSC2, EXTL3, FABP3, FAF2, FAM107A, FAM168A, FAM169A, FAM171A1, FAM174B, FAM178B, FAM193A, FAM20B, FAM20C, FAM216A, FAM222B, FAM228A, FAM228B, FAM234A, FANCA, FANK1, FAR1, FASTKD1, FASTKD2, FBF1, FBH1, FBXL12, FBXL16, FBXL20, FBXL5, FBXL7, FBXO11, FBXO16, FBXO2, FBXO27, FBXO34, FBXO42, FBXW11, FBXW4, FCF1, FCGR3B, FEM1A, FGF14, FGFRL1, FKBP5, FLOT1, FLRT2, FLT1, FLYWCH1, FLYWCH2, FMN2, FMNL2, FMO5, FN3KRP, FNBP1, FNDC3A, FNDC3B, FOCAD, FOXK1, FOXN3, FOXQ1, FOXRED1, FRMD3, FRMD4A, FRMD5, FRMPD4, FRYL, FSCN1, FTO, FUT2, FUT8, FUT9, G3BP1, G6PD, GABBR1, GABPB2, GABRB2, GABRG3, GALNT11, GALNT17, GALNT18, GALNT8, GAP43, GAPVD1, GARIN1A, GARNL3, GAS2, GBF1, GCC2, GDI2, GDPD1, GFOD1, GFPT1, GGA2, GGNBP2, GID4, GIGYF1, GIGYF2, GINM1, GLG1, GLRB, GLTP, GNAI1, GNAL, GNAQ, GNB1, GNB4, GNPDA1, GNPTAB, GOLGA2, GOLGA3, GOLGB1, GOLT1B, GON4L, GOT2, GPC5, GPC6, GPCPD1, GPHN, GPHRB, GPI, GPSM1, GRAMD1B, GRAMD2B, GRIA3, GRIA4, GRID1, GRIK1, GRIK2, GRIK5, GRIN2A, GRIN2B, GRIPAP1, GRK4, GRM5, GRM7, GSDMB, GSTO2, GTF2H5, GTF3C2, GUSB, GVQW3, GYS1, HABP4, HACD3, HACL1, HADHB, HAGH, HAMP, HAPLN2, HAPSTR1, HARS1, HAUS2, HAVCR2, HCN2, HDGFL2, HDHD5, HEATR4, HEATR5B, HECTD4, HERC4, HEXD, HGSNAT, HIC2, HIF3A, HIP1, HIPK4, HLA-B, HLA-DQB1, HLA-DRB1, HLA-DRB5, HMBOX1, HMGB1, HNRNPH1, HOMER1, HRH2, HS3ST4, HS6ST3, HSD3B1, HSP90AA1, HSP90AB1, HSPA12A, HSPA4, HSPA9, HTR1E, HTR2A, HTT, HYCC2, HYOU1, IBA57, IBTK, ICA1L, IGFL4, IGSF9B, IKZF5, IL12RB2, IL1RAPL1, IL3RA, IL4R, ILKAP, IMMP2L, INA, ING5, INO80, INSR, INTS8, IP6K1, IPO5, IPO7, IQCE, IQCJ-SCHIP1, IQSEC1, IRAK1BP1, ITCH, ITFG1, ITGA3, ITGAE, ITPK1, IVD, JHY, JMJD1C, KALRN, KAT2B, KAT8, KAZN, KCNC3, KCND2, KCNIP4, KCNK1, KCNMA1, KCNMB4, KCNQ2, KCNQ3, KCNQ5, KCTD1, KCTD12, KCTD16, KCTD8, KDELR1, KDM3B, KDM5B, KHDC1, KIAA0232, KIAA0319, KIAA0513, KIAA0586, KIAA0753, KIAA1217, KIAA1671, KIF13A, KIF1B, KIF3A, KIF3B, KIF3C, KIRREL3, KLC1, KLC4, KLF12, KLHDC10, KLHL27, KLHL42, KLHL7, KLHL8, KMT2C, KMT2E, KPNA3, KREMEN1, KSR2, L2HGDH, L3MBTL4, LARGE1, LARP1, LARP1B, LCOR, LDB2, LDHA, LDLR, LGALS8, LHFPL3, LHFPL4, LHFPL5, LHFPL6, LIMD1, LINC02210-CRHR1, LINGO2, LLPH, LMBRD1, LMTK1, LONP2, LPAR5, LPGAT1, LRCH3, LRP1B, LRP2BP, LRRC4B, LRRC4C, LRRC7, LRRFIP1, LRRN2, LRRTM4, LRSAM1, LRTM3, LSAMP, LSM12, LUC7L, LUZP1, LYPD5, LYST, MACF1, MACROD2, MAGI1, MAL2, MAML2, MAN1A1, MAN2B1, MAP2, MAP2K2, MAP2K5, MAP3K10, MAP3K2, MAP3K9, MAP4, MAP4K4, MAPK10, MAPK1IP1L, MAPK3, MAPK8, MAPKAP1, MAPKBP1, MAPT, MARCHF2, MARK3, MARK4, MBD5, MBTPS1, MBTPS2, MCF2L, MCF2L2, MCM3AP, MCTS1, MDC1, MDGA2, MDM4, MDN1, ME2, MECP2, MED13L, MED15, MED22, MEF2D, METAP2, METTL21A, METTL25B, METTL2A, METTL5, MFN1, MGRN1, MGST3, MIA2, MIB1, MICAL2, MICAL3, MICU1, MICU2, MIEF2, MIF4GD, MIGA1, MINK1, MKLN1, MKNK1, MKRN2OS, MKRN3, MLF1, MLH1, MLH3, MLLT10, MLLT3, MLXIPL, MMD2, MNAT1, MNMIP1, MOB1A, MOB3A, MOK, MORC3, MOSMO, MPHOSPH6, MPHOSPH8, MPHOSPH9, MPI, MPPED1, MRAS, MRE11, MRFAP1, MRNIP, MROH1, MROH8, MRPL10, MRPL20, MRPL42, MRPS15, MRPS35, MRTFA, MRTFB, MSANTD4, MSI2, MTCL2, MTDH, MTFMT, MTG2, MTHFD1, MTMR1, MTMR12, MTMR3, MTRES1, MTUS2, MUC4, MX1, MXD1, MYO19, MYO5A, MYPOP, N4BP2L1, N4BP2L2, NAA15, NAA38, NAIP, NALF1, NARF, NAV1, NBEA, NBPF1, NCAM2, NCAN, NCBP1, NCKAP1, NCOA1, NCOA2, NCOR1, NCOR2, NCR3LG1, NDE1, NDOR1, NDUFAF2, NDUFB1, NDUFS1, NDUFS4, NDUFS5, NDUFS7, NEBL, NEDD4L, NEGR1, NEIL1, NELL2, NEMF, NENF, NF2, NFASC, NFAT5, NFATC3, NFIC, NIM1K, NIN, NIPA1, NIPAL2, NIPBL, NISCH, NKAP, NLGN1, NLGN3, NLK, NLRC3, NME1-NME2, NME5, NMNAT1, NMNAT2, NMRAL1, NMRK1, NMT1, NOL9, NOM1, NOVA1, NOXA1, NPAS3, NPEPPS, NPIPB13, NPIPB4, NPL, NPLOC4, NR6A1, NRCAM, NRF1, NRG1, NRG3, NRXN1, NRXN3, NSD1, NSD2, NSF, NSL1, NSMCE2, NSUN3, NSUN4, NSUN6, NT5C2, NTM, NUAK1, NUCKS1, NUDT13, NUDT9, NUMB, NUP153, NUP210L, NUP42, NVL, NXPH1, OGA, OGDHL, OLA1, OLFM2, OPHN1, OPRD1, ORC2, OSBP2, OSBPL1A, OSBPL6, OTUD7B, OXR1, P2RX4, P2RX7, P4HB, PACRG, PACS1, PAFAH1B1, PAIP2, PAK5, PALS1, PAN3, PAPOLG, PATJ, PBLD, PBX1, PCCA, PCDH11X, PCDH19, PCDH9, PCID2, PCLO, PCMT1, PCNP, PCSK6, PCSK7, PDE1A, PDE4A, PDE4B, PDE4D, PDIA3, PDPK1, PDS5B, PDXDC1, PDZD2, PDZRN3, PEAK1, PECAM1, PECR, PEX26, PEX5L, PFKP, PGAM5, PGPEP1, PHACTR1, PHACTR4, PHLPP1, PI4KA, PIAS1, PIAS2, PIBF1, PICALM, PIGL, PIGZ, PIK3C2B, PIP5K1A, PISD, PITPNA, PITPNC1, PITPNM3, PKD2, PKNOX1, PKP4, PLA2G4C, PLBD2, PLCB1, PLD3, PLEKHA5, PLEKHH1, PLK5, PLPP1, PLPP7, PLXDC2, PLXND1, PNKD, PNMA2, POFUT4, POGZ, POLA1, POLB, POLM, POLQ, POLR2F, POLR3GL, POM121, POM121C, POMZP3, POU6F1, PPFIA2, PPIL3, PPIP5K1, PPM1E, PPP1CA, PPP1CB, PPP1R12B, PPP1R13B, PPP1R2, PPP1R21, PPP1R9A, PPP2CB, PPP2R2B, PPP2R5E, PPP3CA, PPP3CB, PPP4R3B, PPP6C, PPP6R2, PRCC, PRELID3A, PRICKLE2, PRKACA, PRKAG2, PRKAR1B, PRKCA, PRKCB, PRKCE, PRKN, PRKRIP1, PRKX, PROSER3, PRPSAP2, PRSS51, PSMA4, PSMA8, PSMB2, PSMC6, PSMD11, PSMD14, PSMD3, PSMG2, PSMG4, PTK2, PTK6, PTP4A2, PTPN11, PTPN9, PTPRA, PTPRD, PTPRG, PTPRN2, PTPRS, PWWP3A, QRICH2, QSER1, R3HDM1, R3HDM2, RAB10, RAB1A, RAB3GAP1, RAB40B, RAB6A, RAB7A, RABEP1, RABEP2, RABEPK, RABGAP1L, RABL2B, RAC1, RAD23B, RAD54L2, RAD9A, RAF1, RALYL, RAMP1, RAP1B, RAP1GAP, RAP1GAP2, RAPGEF5, RAPGEFL1, RASA2, RASAL2, RASGRF1, RASSF1, RB1CC1, RBFOX1, RBM39, RBM48, RBM6, RBPJ, RBX1, RCOR3, RECK, REEP1, REEP2, RELCH, RESF1, RETREG3, RFLNA, RGPD4, RGS20, RGS7, RHBDL2, RHBDL3, RHOA, RHOT1, RICTOR, RILPL1, RILPL2, RIMBP2, RIMS1, RIMS2, RIN2, RIN3, RINT1, RIPOR1, RNF10, RNF11, RNF115, RNF130, RNF144A, RNF149, RNF157, RNF24, RNF34, RNF38, RNF4, RNGTT, ROBO1, ROBO2, RORA, RPAP2, RPH3AL, RPL27A, RPL34, RPRD1A, RPRD2, RPS19, RPS2, RPS6KA2, RPS6KA5, RPS6KB1, RPTOR, RRAGB, RRP12, RRP7A, RSF1, RSRP1, RTN2, RTN3, RTN4, RUFY1, RUFY2, RUFY3, RYR2, S100PBP, SACM1L, SAMD8, SAMM50, SATB2, SBF2, SBK1, SBNO1, SCAI, SCAMP5, SCD5, SCN1A, SCN8A, SCO1, SCYL2, SDAD1, SDCCAG8, SDHC, SEC13, SEC14L1, SEC14L5, SEC14L6, SEC24B, SEC31B, SEC63, SELENOO, SEMA4B, SENP5, SENP6, SEPTIN4, SEPTIN9, SERHL2, SEZ6L, SEZ6L2, SFSWAP, SGIP1, SGK1, SGMS2, SH2D4A, SH3GL3, SHC2, SHE, SHISA9, SIK3, SIMC1, SIPA1L1, SIPA1L3, SIRPA, SLC12A2, SLC13A3, SLC1A2, SLC20A2, SLC22A15, SLC25A12, SLC25A16, SLC25A23, SLC26A11, SLC27A1, SLC27A4, SLC27A5, SLC2A3, SLC30A10, SLC35D4, SLC35E3, SLC35G2, SLC39A10, SLC39A11, SLC43A2, SLC44A1, SLC44A2, SLC47A2, SLC48A1, SLC4A8, SLC5A11, SLC6A11, SLC8A2, SLC9A3, SLC9A7, SLC9A9, SLIT1, SLIT2, SLMAP, SMAD3, SMAD4, SMG6, SMN2, SMPD4, SMYD3, SND1, SNED1, SNRNP70, SNRPA1, SNTA1, SNTB2, SNTG1, SNX1, SNX21, SNX6, SOBP, SOCS7, SOD2, SORBS1, SORCS1, SORL1, SORT1, SOS2, SP140L, SPAG9, SPARCL1, SPATS2, SPECC1, SPG21, SPIN1, SPIRE2, SPPL3, SPTAN1, SPTBN4, SRGAP3, SRP68, SRP9, SRPK2, SRRM3, SRRM4, SRSF12, SS18L1, SSBP1, SSBP3, SSH2, ST13, ST3GAL4, ST6GALNAC3, ST8SIA5, STAG2, STAG3, STAM2, STARD13, STAT3, STK38L, STOX1, STOX2, STRBP, STRN3, STX2, STX7, STX8, STXBP5L, SUGP2, SUMF2, SUN1, SUPV3L1, SVOP, SWI5, SYN1, SYN3, SYNGR1, SYNJ1, SYNPR, SYNRG, SYT1, SYT11, SYT17, SYT7, TAB1, TAB2, TACC1, TAF15, TAF1D, TAF6, TAF8, TAFA5, TAMM41, TANC2, TAOK1, TAOK3, TARS2, TBC1D13, TBC1D22A, TBC1D32, TBC1D5, TBC1D8, TBC1D9B, TBCB, TBCD, TBCE, TBL1XR1, TCF4, TCF7L2, TCP11L1, TDG, TEC, TECPR2, TECR, TEF, TENM2, TENM3, TET3, TFCP2, TFDP2, TFRC, TGFB1, THOC2, THOC5, THUMPD3, TIAM2, TIMM44, TIPIN, TJP1, TLCD3A, TLK2, TLN2, TMBIM6, TMCC1, TMED10, TMEFF2, TMEM120B, TMEM132B, TMEM132D, TMEM138, TMEM145, TMEM14A, TMEM165, TMEM184B, TMEM245, TMEM35A, TMEM38A, TMEM59, TMEM67, TMPRSS9, TNIK, TNRC18, TNRC6A, TNRC6B, TNXB, TOGARAM1, TOM1L1, TOM1L2, TOMM40, TP53BP1, TPCN1, TPPP, TRA2A, TRAP1, TRAPPC3, TRIM66, TRIM9, TRIOBP, TRIP4, TRNAU1AP, TRPC4AP, TRPC5, TRPM3, TSC1, TSEN2, TSLIG1, TSPAN14, TSPAN5, TTC28, TTC3, TTC7B, TTLL11, TULP3, TXLNA, TXNL4A, TYW1, UBA2, UBAC2, UBAP1L, UBASH3B, UBE2D2, UBE2G1, UBE2G2, UBE2I, UBE2K, UBE2L3, UBE3C, UBE4B, UBR1, UBR2, UBR3, UBXN4, UNC13A, UNC5D, UNC79, UNK, UQCC1, UQCRH, USO1, USP15, USP28, USP31, USP34, USP40, USP48, USP9Y, UTP6, VAPA, VEZT, VGLL4, VIPR1, VOPP1, VPS13D, VPS29, VPS35L, VPS36, VPS37B, VPS45, VPS53, VPS8, VRK3, VSTM2L, VWF, WAC, WASHC2A, WDFY2, WDPCP, WDR26, WDR31, WDR33, WDR37, WDR4, WDR73, WDR86, WDR97, WWOX, XIAP, XKR4, XKR6, XPNPEP3, XPO4, XPR1, YBEY, YEATS2, YES1, YIPF4, YME1L1, YTHDF2, YY1, YY1AP1, ZBED4, ZBTB20, ZBTB25, ZBTB35, ZBTB46, ZC3H18, ZC3H3, ZC3HC1, ZCCHC14, ZCCHC7, ZDHHC11B, ZDHHC14, ZDHHC20, ZFAND3, ZFHX2, ZFPM2, ZFR, ZFR2, ZFYVE26, ZFYVE9, ZMYM4, ZMYM5, ZMYND8, ZNF106, ZNF135, ZNF138, ZNF224, ZNF236, ZNF25, ZNF251, ZNF254, ZNF26, ZNF283, ZNF292, ZNF318, ZNF320, ZNF331, ZNF33A, ZNF346, ZNF398, ZNF426, ZNF431, ZNF432, ZNF44, ZNF497, ZNF506, ZNF516, ZNF559-ZNF177, ZNF586, ZNF589, ZNF594, ZNF609, ZNF621, ZNF623, ZNF639, ZNF652, ZNF705A, ZNF706, ZNF708, ZNF717, ZNF721, ZNF785, ZNF846, ZNF865, ZNF875, ZNF91, ZNRF3, ZP3, ZSCAN18, ZSWIM1, ZUP1
Column: ALZ-21-e70452-s002.xlsx-Table_S31-Unnamed_6

Paper: PMC12238832 (part 9 of 11)
